Source: Rummagene, which extracts columns of genes from supplementary tables. Genes are given as human symbols even where the study used another organism, and not in the table's order.

Genes (17): CDH12 CDH19 CDH20 CDH13 CDH11 CDH4 CDH15 CDH3 CDH24 CDH5 CDH9 CDH10 CDH1 ACTB CDH22 CDH23 CDH8
Column: ott-14-4211.nxml--Gene
Caption: Ex Taq (TaKaRa, Cat #RR420L, Shiga, Japan). The sequences of primers are listed in **Table 1**  The Primers for Real-Time PCR and Quantitative RT-PCR That Were Used in This StudyCDH1CDH3CDH4CDH5CDH8CDH9CDH10CDH11CDH12CDH13CDH15CDH19CDH20CDH22CDH23CDH24ACTB

Paper: PMC8291966
